Gene lists read by software from the paper's tables and supplementary files (Rummagene). Names were converted to human gene symbols, whatever the organism studied; row order is not kept.

Genes (10): TTN, LMNA, EMD, LAMP2, BAG3, DMD, FLNC, DSP, DES, RBM20
Column: v319.xml-Table_2-Gene

Paper: PMC10592075
